Paper: PMC11339304
Gene lists read by software from the paper's tables and supplementary files (Rummagene). Names were converted to human gene symbols, whatever the organism studied; row order is not kept.

Column: 41467_2024_51467_MOESM4_ESM.xlsx-18_MAGMAGenesSummary_UKB-EnsemblId
Genes (274): ABHD16A ACO2 ADAD1 AGER AGPAT1 AIF1 AP5B1 APOC1 APOM ARFRP1 ATF6B ATP6V0A1 ATP6V1G2 ATXN2 BACH2 BAG6 BLTP1 BOLL BTNL2 C2 C2CD4D C6orf47 CAMK4 CASC3 CAVIN1 CCDC134 CCHCR1 CCR10 CD247 CDK12 CDK2 CIITA CLEC16A CLIC1 COASY COQ10B CRCT1 CRNN CSDC2 CSF3 CSNK2B CXCR5 CYP21A2 D2HGDH DDAH2 DDX6 DESI1 DEXI EGFL8 EHMT2 EMSY ERBB2 ERBB3 FAM114A1 FBXL20 FKBPL GAGE2A GAL3ST2 GPANK1 GPSM3 GRB7 GSDMA GSDMB GVQW3 H4C8 HEXIM1 HLA-B HLA-C HLA-DMA HLA-DOB HLA-DQA1 HLA-DQA2 HLA-DQB1 HLA-DQB2 HLA-DRA HLA-DRB1 HLA-DRB5 HNF1A HRNR HSD17B1 HSF2BP HSPA1A HSPA1B HSPA1L HSPD1 HSPE1 HSPE1-MOB4 IKZF3 IKZF4 IL13 IL18R1 IL18RAP IL1R1 IL2 IL21 IL33 IL33R IL36R IL4 IL4R IL5 IP6K3 IQGAP1 IRF1 ITGB8 ITPR3 IVL JAZF1 KIF3A KPRP KRT222 KRTAP5-6 LCE1A LCE1B LCE1C LCE1D LCE1E LCE3A LCE3E LCE5A LCE6A LIME1 LIN28B LINGO4 LPP LRRC32 LRRC3C LSM2 LST1 LTA LTB LY6G5B LY6G5C LY6G6C LY6G6D LY6G6F LY6G6F-LY6G6D MARS2 MED1 MED24 MEI1 MICA MIEN1 MLX MOB4 MPHOSPH9 MPIG6B MSH5 MSL1 MTRFR MUC21 MUC22 NAB2 NAGLU NCR3 NDFIP1 NEMP1 NEU1 NFKB1 NFKBIL1 NOTCH4 ORMDL3 OVOL1 PA2G4 PACS1 PBX2 PGAP3 PHF5A PKHD1 PLCL1 PLEKHH3 PMEL PMM1 PNMT POLI POLR3H POU5F1 PPP1R1B PPP1R3F PPT2 PRRC2A PRRT1 PSMB8 PSMB9 PSMC3IP PSMD3 PSORS1C1 PSORS1C2 RAB5B RAD50 RAD51B RAPGEFL1 RARA RDH16 RETREG3 RFTN2 RNF5 RORA RORC RPL41 RPS26 RTEL1 S100A11 SAPCD1 SDR9C7 SEMA3F SF3B1 SH2B3 SLC25A46 SLC2A4RG SLC44A4 SLC9A2 SLC9A4 SMAD3 SMARCE1 SMCP SNU13 SNX27 SPATA32 SPOUT1 SPPL3 SPRR2A SPRR2B SPRR2F SPRR2G SPRR3 STARD3 STAT5A STAT5B STAT6 STMN3 SUFU SUOX TAP2 TCAP TCF19 TCHH TCHHL1 TDRKH THAP12 THEMIS THRA TLR1 TLR10 TLR6 TMEM232 TNF TNFRSF11A TNFRSF6B TNFSF4 TNXB TOB2 TOMM40 TOP2A TPD52L3 TRAF3 TSBP1 TSLP TUBG1 TUBG2 UHRF2 UQCC2 VARS1 VWA7 WDR36 WIPF2 XRCC6 ZBTB12 ZGPAT ZNF10 ZNF268 ZNF652 ZNF891 ZPBP2

Column: 41467_2024_51467_MOESM4_ESM.xlsx-18_MAGMAGenesSummary_UKB-GeneName
Genes (272): ABHD16A ACO2 ADAD1 AGER AGPAT1 AIF1 AP5B1 APOC1 APOM ARFRP1 ATF6B ATP6V0A1 ATP6V1G2 ATXN2 BACH2 BAG6 BLTP1 BOLL BTNL2 C2 C2CD4D C6orf47 CAMK4 CASC3 CAVIN1 CCDC134 CCHCR1 CCR10 CD247 CDK12 CDK2 CIITA CLEC16A CLIC1 COASY COQ10B CRCT1 CRNN CSDC2 CSF3 CSNK2B CXCR5 CYP21A2 D2HGDH DDAH2 DDX6 DESI1 DEXI EGFL8 EHMT2 EMSY ERBB2 ERBB3 FAM114A1 FBXL20 FKBPL GAGE2A GAL3ST2 GPANK1 GPSM3 GRB7 GSDMA GSDMB H4C8 HEXIM1 HLA-B HLA-C HLA-DMA HLA-DOB HLA-DQA1 HLA-DQA2 HLA-DQB1 HLA-DQB2 HLA-DRA HLA-DRB1 HLA-DRB5 HNF1A HRNR HSD17B1 HSF2BP HSPA1A HSPA1B HSPA1L HSPD1 HSPE1 HSPE1-MOB4 IKZF3 IKZF4 IL13 IL18R1 IL18RAP IL1R1 IL2 IL21 IL33 IL33R IL36R IL4 IL4R IL5 IP6K3 IQGAP1 IRF1 ITGB8 ITPR3 IVL JAZF1 KIF3A KPRP KRT222 KRTAP5-6 LCE1A LCE1B LCE1C LCE1D LCE1E LCE3A LCE3E LCE5A LCE6A LIME1 LIN28B LINGO4 LPP LRRC32 LRRC3C LSM2 LST1 LTA LTB LY6G5B LY6G5C LY6G6C LY6G6D LY6G6F MARS2 MED1 MED24 MEI1 MICA MIEN1 MLX MOB4 MPHOSPH9 MPIG6B MSH5 MSL1 MTRFR MUC21 MUC22 NAB2 NAGLU NCR3 NDFIP1 NEMP1 NEU1 NFKB1 NFKBIL1 NOTCH4 ORMDL3 OVOL1 PA2G4 PACS1 PBX2 PGAP3 PHF5A PKHD1 PLCL1 PLEKHH3 PMEL PMM1 PNMT POLI POLR3H POU5F1 PPP1R1B PPP1R3F PPT2 PRRC2A PRRT1 PSMB8 PSMB9 PSMC3IP PSMD3 PSORS1C1 PSORS1C2 RAB5B RAD50 RAD51B RAPGEFL1 RARA RDH16 RETREG3 RFTN2 RNF5 RORA RORC RPL41 RPS26 RTEL1 S100A11 SAPCD1 SDR9C7 SEMA3F SF3B1 SH2B3 SLC25A46 SLC2A4RG SLC44A4 SLC9A2 SLC9A4 SMAD3 SMARCE1 SMCP SNU13 SNX27 SPATA32 SPOUT1 SPPL3 SPRR2A SPRR2B SPRR2F SPRR2G SPRR3 STARD3 STAT5A STAT5B STAT6 STMN3 SUFU SUOX TAP2 TCAP TCF19 TCHH TCHHL1 TDRKH THAP12 THEMIS THRA TLR1 TLR10 TLR6 TMEM232 TNF TNFRSF11A TNFRSF6B TNFSF4 TNXB TOB2 TOMM40 TOP2A TPD52L3 TRAF3 TSBP1 TSLP TUBG1 TUBG2 UHRF2 UQCC2 VARS1 VWA7 WDR36 WIPF2 XRCC6 ZBTB12 ZGPAT ZNF10 ZNF268 ZNF652 ZNF891 ZPBP2

Column: 41467_2024_51467_MOESM4_ESM.xlsx-21B_ReplicatedGenes_FinnGen-Gene_Name
Genes (24): ATP6V1G2 BTNL2 ERBB2 GRB7 GSDMA GSDMB HLA-DQA1 HLA-DQB1 HLA-DRA HLA-DRB1 IKZF3 IL33 ITPR3 LRRC3C MIEN1 NFKBIL1 ORMDL3 PGAP3 PNMT PRRC2A STARD3 TCAP ZNF652 ZPBP2

Column: 41467_2024_51467_MOESM4_ESM.xlsx-29_MAGMAGenesSummary_FinnGen-EnsemblId
Genes (104): ABHD16A ABI3 ACOXL AIF1 ANKS4B ANO10 AP4B1 APOM ATP6V1G2 BAG6 BCL2L15 BSN BTNL2 C6orf47 CDR2 CERCAM CMKLR2 CRYM CSNK2B DCAF5 DCC DCLRE1B DDX39B DENND4A DPM3 DPP8 EEF2K ERBB2 ESR1 EXD2 FASLG GALNT16 GMPPB GNGT2 GPANK1 GPX1 GRB7 GSDMA GSDMB HDX HLA-DQA1 HLA-DQB1 HLA-DRA HLA-DRB1 HLA-DRB5 IGDCC4 IGSF6 IKZF3 IL33 INO80D IP6K1 ITPR3 LRRC3C LY6G5B LY6G5C LY6G6C LY6G6D LY6G6F LY6G6F-LY6G6D MAPRE3 MCCD1 METTL9 MIEN1 MPIG6B MSH5 MUC15 NCAM1 NEK6 NFKBIL1 NPIPB4 NPIPB5 OR2B3 OR2J1 OR2J3 OR2W1 ORMDL3 OTOA PCLO PCYT1B PDK3 PGAP3 PGM2 PNMT POLA1 POLR3E PRRC2A PSMB7 RAB11A RHOA SLC25A13 SLC50A1 SOX5 SPAST STARD3 TCAP TNKS TRIM27 TTC12 UBAP2 VWA7 ZFHX4 ZNF311 ZNF652 ZPBP2

Column: 41467_2024_51467_MOESM4_ESM.xlsx-29_MAGMAGenesSummary_FinnGen-Gene_Name
Genes (103): ABHD16A ABI3 ACOXL AIF1 ANKS4B ANO10 AP4B1 APOM ATP6V1G2 BAG6 BCL2L15 BSN BTNL2 C6orf47 CDR2 CERCAM CMKLR2 CRYM CSNK2B DCAF5 DCC DCLRE1B DDX39B DENND4A DPM3 DPP8 EEF2K ERBB2 ESR1 EXD2 FASLG GALNT16 GMPPB GNGT2 GPANK1 GPX1 GRB7 GSDMA GSDMB HDX HLA-DQA1 HLA-DQB1 HLA-DRA HLA-DRB1 HLA-DRB5 IGDCC4 IGSF6 IKZF3 IL33 INO80D IP6K1 ITPR3 LRRC3C LY6G5B LY6G5C LY6G6C LY6G6D LY6G6F MAPRE3 MCCD1 METTL9 MIEN1 MPIG6B MSH5 MUC15 NCAM1 NEK6 NFKBIL1 NPIPB4 NPIPB5 OR2B3 OR2J1 OR2J3 OR2W1 ORMDL3 OTOA PCLO PCYT1B PDK3 PGAP3 PGM2 PNMT POLA1 POLR3E PRRC2A PSMB7 RAB11A RHOA SLC25A13 SLC50A1 SOX5 SPAST STARD3 TCAP TNKS TRIM27 TTC12 UBAP2 VWA7 ZFHX4 ZNF311 ZNF652 ZPBP2
